Gene lists read by software from the paper's tables and supplementary files (Rummagene). Names were converted to human gene symbols, whatever the organism studied; row order is not kept.

Genes (8): BMS1 PLEKHB1 ATF3 ZNF608 ANGPT2 BPNT2 NINJ2 FAM3C
Column: ACEL-15-792-s002.docx-5-Nearest_Gene
Caption: Table S1 Details of Hand Grip Measure Collection per Cohort Table S2 Assessment methods and cohort descriptive for lower leg strength analysis Table S3 Genotyping and Data Cleaning Details per Discovery Cohort Table S4 Top SNPs from the meta‐analysis of grip strength genome‐wide associations in 14 discovery cohorts Table S5 Most significant non‐redundant association from meta‐analysis of lower body strength in 9822 individuals Table S6 Associations from meta‐analysis of lower body strength for the top signals from the grip strength meta‐analysis  Click here for additional data file

Genes (6): PCNX2 RBFOX3 ACADSB ASB7 KIAA1671 CDKAL1
Column: ACEL-15-792-s002.docx-6-Nearest_Gene_50kb

Paper: PMC5013019
